Source: Rummagene, which extracts columns of genes from supplementary tables. Genes are given as human symbols even where the study used another organism, and not in the table's order.

Genes (5): NTRK2, ROBO1, DUSP10, PTGS2, CACNA2D1
Column: ijms-26-04697.nxml-Table_1-Gene

Paper: PMC12111453
